Paper: PMC11479598
Source: Rummagene, which extracts columns of genes from supplementary tables. Genes are given as human symbols even where the study used another organism, and not in the table's order.

Column: 41598_2024_Article_73567.nxml-Table_1-Formulae_code
Genes (6): ATP5PF, F2, F3, F5, F7, F8
